Gene lists read by software from the paper's tables and supplementary files (Rummagene). Names were converted to human gene symbols, whatever the organism studied; row order is not kept.

Genes (26): ACTB ADH5 ALDH2 ATP1A1 ATP1A3 B2M CA2 DHFR ESD GAPDH HPRT1 IFNGR1 IFNGR2 KRT12 KRT14 KRT16 KRT3 KRT5 MTHFR RPL37A RPLP0 SHMT1 SHMT2 SLC9A1 TBP TJP1
Column: 12864_2024_Article_10456.nxml-Table_1-Gene; 12864_2024_10456_MOESM1_ESM.xlsx-ExonSurfer_Results-Gene

Genes (5): ATP1A1 ATP1A3 CA2 SLC9A1 TJP1
Column: 12864_2024_10456_MOESM1_ESM.xlsx-HCEN-21T_Results-Gene

Genes (16): ACTB ADH5 ALDH2 B2M DHFR ESD GAPDH HPRT1 IFNGR1 IFNGR2 MTHFR RPL37A RPLP0 SHMT1 SHMT2 TBP
Column: 12864_2024_10456_MOESM1_ESM.xlsx-Beas2B_Cell_Results-Gene; 12864_2024_10456_MOESM1_ESM.xlsx-THP1_Cell_Results-Gene

Paper: PMC11170769
